Paper: PMC6677164 (part 2 of 5)
Source: Rummagene, which extracts columns of genes from supplementary tables. Genes are given as human symbols even where the study used another organism, and not in the table's order.

Column: NIHMS1532636-supplement-Table_S7.xlsx-MP_GWAS_SNPs-Unnamed_9
Caption: Supplementary Fig. 5a. In total, 16,471 non-neighboring gene targets are identified across all diseases (**Supplementary Table 7**)
Genes (1242): ABCC10, ABCF3, ABITRAM, ABT1, ACER2, ACKR1, ACP7, ACSL5, ACSL6, ACTB, ADAM12, ADAMTS9, ADAR, ADARB1, ADCY2, ADCY5, ADGRB1, ADGRB2, ADGRL3, AFF1, AFF3, AFG1L, AGAP1, AGAP2, AGO2, AGR3, AGTPBP1, AHCYL1, AJUBA, AKAP6, AKT3, AKTIP, ALCAM, ALMS1, AMIGO1, ANAPC4, ANGEL2, ANKRD23, ANKRD33, ANKS1B, ANXA9, AP1G1, AP2A1, AP2B1, AP3B2, APBA1, APBB2, APCS, APEH, API5, APOE, APOF, ARAP1, ARAP3, ARB2A, ARFGEF2, ARHGAP15, ARHGEF11, ARID1B, ARID2, ARID4A, ARIH2, ARL11, ARMH3, ARPP21, ARRDC3, ARTN, ARVCF, ASB4, ASIC2, ASTN1, ASXL3, ATAD2B, ATF7IP, ATP13A4, ATP1B2, ATP2A1, ATP6V0D2, ATXN1L, ATXN2L, ATXN7L2, AUTS2, AVIL, AZGP1, B3GLCT, B4GALT1, B4GALT7, BACE2, BAHD1, BAIAP2, BANK1, BARHL2, BBX, BCHE, BCL11A, BCL11B, BDNF, BIRC6, BLID, BLOC1S2, BLTP1, BMP2K, BMPR2, BNC1, BNIP3, BNIP3L, BRD3, BRD8, BRINP1, BRINP3, BRSK2, BRWD1, BSN, BTN1A1, BTN2A1, BTN2A2, BTN3A1, BTN3A2, C11orf87, C12orf43, C12orf76, C14orf39, C2, C3orf62, C3orf70, CABCOCO1, CABP1, CACNA1C, CACNA1D, CACNA1E, CACNA1H, CACNA1I, CACNA2D2, CACNA2D3, CACNA2D4, CACNB1, CACNG8, CADM2, CADPS, CADPS2, CALN1, CALU, CAMK1D, CAMK2N1, CAMK4, CAMKV, CAMTA1, CARMIL1, CBX5, CCDC134, CCDC136, CCDC14, CCDC163, CCDC24, CCDC47, CCDC66, CCKBR, CCNE1, CCSER1, CCT7, CD180, CD19, CD248, CD302, CD40, CDC14B, CDCA7, CDH13, CDH2, CDH22, CDH4, CDH6, CDH7, CDH8, CDH9, CDHR4, CDK2AP1, CDK8, CDKN2C, CELF2, CELF4, CENPE, CENPO, CENPW, CEP192, CEP57, CFAP251, CHADL, CHD2, CHL1, CHORDC1, CHRNB1, CHST10, CHST8, CILP2, CKAP2L, CKB, CKM, CLCN2, CLINT1, CLIP4, CLN3, CLPB, CLSTN2, CNBD2, CNOT4, CNTN2, CNTN4, CNTN5, CNTNAP2, CNTNAP5, COL11A1, COL16A1, COL1A2, COLEC10, COPZ2, COQ8A, CORO1C, CORO7, COX7B2, CPD, CPN1, CPNE1, CPNE4, CRACDL, CREB1, CREB3L1, CRHR1, CRIM1, CRIP3, CRTAC1, CRTC1, CRTC2, CRYBA1, CSE1L, CSGALNACT1, CSMD1, CSMD2, CSNK1E, CSRNP3, CTBP2, CTNNA3, CTNNB1, CTNND1, CTSO, CUL3, CUX1, CWC22, CWC27, CYB561D1, CYP2D6, CYRIA, CYRIB, CYSTM1, DAB1, DAG1, DAND5, DAPK3, DBN1, DBNDD1, DCAF1, DCAF5, DCC, DCLK1, DDN, DDOST, DDX18, DDX27, DEFB130A, DEFB135, DENND1A, DENND4A, DENND5B, DEPDC1, DEPDC1B, DEPDC5, DERA, DGCR8, DGKB, DHODH, DHRS11, DHRS7, DIAPH1, DIAPH3, DIO3, DIPK2A, DIS3L, DLG1, DLG2, DLL4, DMC1, DMRTA2, DMXL2, DNAH1, DNAH11, DNAH5, DNAJA4, DNAJB12, DNAJB8, DNAJC19, DNAL4, DOCK2, DOCK3, DOT1L, DPEP1, DPH6, DPP10, DPP4, DPP8, DPYD, DPYSL4, DR1, DRC4, DRD2, DTNA, DUSP6, DYNLL1, DYSF, DZIP1L, ECE1, EDEM3, EEA1, EEF1AKMT1, EFCAB13, EFCAB6, EFHD1, EFNA5, EGFLAM, EGR3, EHBP1, EIF4B, EIF4E, EIF5A, ELAPOR2, ELAVL2, ELFN1, ELOVL7, ELP1, ELSPBP1, ENO4, EPHA10, EPHA3, EPHA5, EPHA7, EPN2, ERBB2, ERBB3, ERBB4, ERLIN1, ESRP2, ESRRG, ESYT3, ETFBKMT, ETV1, EXD2, EXD3, EXOC4, EXT1, EYS, FAM111B, FAM120AOS, FAM162A, FAM167A, FAM180B, FAM193A, FAM219B, FAM222A, FAM43B, FAM53B, FAP, FARP1, FAT3, FBRSL1, FBXL16, FBXL17, FBXL18, FBXL20, FBXL5, FBXO41, FBXW12, FCHO1, FGF12, FGF18, FGF8, FHIP1A, FIGN, FLOT2, FLRT1, FNBP4, FNIP2, FOXG1, FOXH1, FOXN3, FOXO3, FOXO6, FOXP1, FOXP2, FSCN3, FXR1, FZD6, G2E3, GABRB1, GABRB2, GABRB3, GABRG3, GAD1, GADD45G, GALNT13, GALNT16, GANAB, GAP43, GATAD2B, GATB, GBF1, GBX2, GCC1, GCH1, GDA, GGNBP2, GIGYF2, GIPC2, GJA10, GKAP1, GLCCI1, GLI3, GLIS3, GMPR, GNAT1, GNB5, GNPDA2, GOLGA3, GOLIM4, GON4L, GOSR1, GP1BA, GPC5, GPD2, GPM6A, GPR137B, GPR158, GPR22, GPR26, GPX1, GRID1, GRID2, GRIK2, GRIK3, GRIK4, GRIN2A, GRIN2B, GRIN2D, GRIN3A, GRK6, GRM3, GRM8, GSDMB, GSDME, GSG1L, GSTO1, GTF2I, H1-0, H2AC1, H2AC6, H2AC7, H2BC13, H2BC15, H2BC3, H2BC5, H3C4, H4C12, H4C8, HABP4, HAT1, HAUS4, HBEGF, HDGFL2, HES7, HFE, HHAT, HHLA2, HIGD1B, HIP1, HLA-B, HLA-E, HLA-G, HMGCS1, HMGN4, HPS6, HS3ST5, HS6ST3, HSD17B11, HSDL1, HSPA13, HSPA9, HSPH1, HTR1A, HTR1B, HTT, HUNK, HYI, IER2, IER5L, IFNL3, IFT81, IGF2BP1, IGF2BP2, IGIP, IGSF11, IGSF21, IGSF23, IGSF9B, IK, IKZF4, IL17D, IL27, IL34, INAVA, INKA2, INO80, INPP5D, INTS2, IP6K1, IP6K2, IRF2BP2, ISCA1, IST1, ITGA1, ITGA9, ITGB7, ITIH1, IVD, JADE1, JMJD1C, JMJD6, KANSL1, KAT2B, KBTBD2, KCNB1, KCNC2, KCNC4, KCNG3, KCNH3, KCNH5, KCNH7, KCNIP2, KCNIP4, KCNJ3, KCNJ4, KCNJ6, KCNN2, KCNS1, KCNT1, KDM4A, KDM4B, KDM4C, KHDRBS2, KIAA0408, KIAA0825, KIF1A, KIF20B, KIF27, KIFC2, KLC1, KLF12, KLF16, KLF17, KLF9, KLHDC8B, KLHL2, KLHL29, KLHL32, KMT2D, KMT2E, KMT5A, KNTC1, KPNA1, KPNA2, KTI12, L3MBTL3, LARGE1, LAT, LBR, LCORL, LDB1, LDB2, LHX2, LHX5, LINGO1, LKAAEAR1, LMF1, LMO3, LMX1A, LONRF2, LRP1B, LRP5, LRRC14, LRRC37A, LRRC4, LRRC4C, LRRC53, LRRC55, LRRC7, LRRC8B, LRRC8C, LRRC9, LRRIQ3, LRRN2, LSAMP, LSM5, LSM7, LTA, LUZP2, LY6H, LYG2, LYL1, LYZL1, MACIR, MACROD1, MACROD2, MAD1L1, MADD, MAGI1, MAML3, MAN1A2, MAN2A1, MANEAL, MAP2K1, MAP3K20, MAP4, MAP9, MAPKAP1, MAPRE3, MAPT, MARK3, MAST1, MAST3, MAST4, MBNL2, MCM9, MCTP1, MCUR1, MDFIC, MDGA1, MDGA2, MED13, MED15, MED27, MEF2C, MEI4, MEIS2, METAP1D, METTL13, MEX3C, MFAP3, MFAP3L, MFHAS1, MGAT3, MICB, MISO1, MITF, MKNK2, MMP17, MNT, MON1A, MPHOSPH10, MPHOSPH9, MRC2, MRM1, MRTFA, MSANTD1, MSH5, MSI2, MSRA, MTCH2, MTF2, MTMR2, MTMR4, MTRFR, MUC21, MXD3, MYBPHL, MYH15, MYLK, MYO16, MYO18A, MYO18B, MYO19, MYO3B, MYO6, MYT1, MZF1, NAGA, NALF1, NAV2, NBAS, NBEAL2, NCAM1, NCAM2, NCAPG, NCOA1, NCOA2, NCOA6, NCR3, NDST3, NDST4, NDUFAF2, NEBL, NECTIN1, NEDD4L, NEFM, NEGR1, NET1, NEUROD2, NFIA, NFIB, NFIC, NFIX, NGEF, NICN1, NIPSNAP1, NISCH, NKIRAS1, NKX2-1, NKX2-8, NME9, NMNAT2, NOL4, NOL4L, NOVA1, NPAS3, NPEPPS, NPIPB6, NPIPB8, NPLOC4, NPM1, NPM3, NPY1R, NR1D2, NR2F1, NR4A2, NREP, NRXN1, NRXN2, NRXN3, NSD1, NSF, NT5DC2, NTNG2, NTRK2, NTRK3, NUDT9, NUP160, NUP210, NUP210L, NUPR1, NYAP2, OAZ2, OGA, OLFM1, OLFM4, OPA1, OPCML, OPN1SW, OR10J1, OR12D2, OR12D3, OR14J1, OR2J2, OR5B17, OR5B21, OR9I1, OSBP2, OSBPL3, OTOL1, OTX2, OVOL1, P2RY1, PACRG, PAK5, PALM, PAM, PANK1, PAPOLG, PARD3, PARN, PAX3, PAX5, PBRM1, PBX4, PCBP3, PCCA, PCDH1, PCDH17, PCDH7, PCGF3, PCIF1, PCK2, PCYOX1, PDCL3, PDE1A, PDE1C, PDE4B, PDE4D, PDIA3, PDIA6, PDK2, PDLIM7, PDS5A, PEF1, PFAS, PFDN1, PFKFB2, PFKFB4, PFKM, PGPEP1, PHACTR1, PHACTR3, PHF2, PHF20, PHF20L1, PHF21A, PHF5A, PHIP, PIK3C2G, PIK3R1, PINX1, PISD, PITPNM2, PITX3, PKP4, PLCL1, PLCL2, PLEKHG7, PLEKHM1, PLEKHO1, PLEKHS1, PLK2, PLXDC2, PLXNA4, PLXNB2, PMM1, PNPT1, POLR1D, POLR3B, POM121L2, POP5, POR, POU3F2, POU5F2, POU6F2, PPA2, PPFIA2, PPIA, PPIP5K1, PPIP5K2, PPM1M, PPOX, PPP1R10, PPP1R3C, PPP2R2B, PPP2R2D, PPP3R1, PPP4R1, PRDM14, PREX1, PRKAG1, PRKAG2, PRKAR2A, PRKAR2B, PRKCA, PRKCB, PRKD1, PRKG1, PRR7, PRRC2C, PRSS16, PRSS53, PSEN1, PSMA5, PSMD2, PSMG1, PTCH1, PTGER3, PTK2, PTPN1, PTPRD, PTPRF, PTPRK, PTPRO, PTPRT, PURA, PURG, PUS10, RAB11A, RAB11FIP5, RAB21, RABGAP1, RABGAP1L, RAI1, RALGPS1, RALYL, RANBP17, RAPGEF4, RAPGEF6, RAPGEFL1, RARS2, RASD2, RASSF1, RBFOX1, RBFOX2, RBL2, RBM23, RBM27, RBM5, RBM6, RBMS1, RD3, RECQL4, REEP3, RELN, RERE, RERG, REV1, RFC1, RFTN2, RGS12, RGS6, RGS7BP, RHEBL1, RHOA, RIMS2, RIT2, RMC1, RMDN1, RNASEH2A, RNF115, RNF182, RNF216, RNF39, RNF4, RNF43, ROBO1, ROBO2, ROPN1, RORA, RP9, RPL15, RPP21, RPS19BP1, RPS23, RPS26, RPS6KC1, RRAGC, RRAS, RTL6, RUNX1T1, RXRA, RXRG, SALL1, SALL3, SAMD12, SAMD9, SATB2, SAXO2, SBK1, SCAMP1, SCG3, SCLY, SCMH1, SCML4, SCN1A, SCN2A, SCN5A, SDCCAG8, SDK1, SEH1L, SELENOH, SEMA3F, SEMA6D, SFMBT1, SGCZ, SGF29, SGTB, SH2B1, SH2B3, SH3GL1, SHANK3, SHISA4, SHISA9, SHISAL2B, SHKBP1, SHTN1, SIK2, SIPA1L3, SIX3, SKIC8, SLC12A4, SLC12A5, SLC13A4, SLC14A2, SLC16A12, SLC17A1, SLC17A4, SLC22A23, SLC25A17, SLC26A6, SLC27A3, SLC33A1, SLC35F4, SLC39A12, SLC39A8, SLC43A1, SLC4A10, SLC7A13, SLC7A6, SLFNL1, SLITRK1, SMARCA2, SMCHD1, SMCO4, SMG7, SMIM15, SND1, SNX29, SNX7, SNX8, SORBS2, SORCS3, SORT1, SP4, SPAG4, SPATS2L, SPCS1, SPECC1, SPHKAP, SPI1, SPIRE2, SPMIP2, SPMIP3, SPOCK1, SPPL2A, SPPL2C, SPPL3, SPRED2, SREBF2, SRGAP1, SRGAP3, SRPK2, SSBP2, SSR1, ST3GAL3, ST6GAL2, ST8SIA4, STAB1, STAG1, STARD10, STAU1, STH, STIMATE, STK24, STK31, STK32B, STK38L, STMND1, STOX2, STUM, STX1B, STXBP1, SULT1A1, SUMF1, SUPT16H, SUPT4H1, SYNDIG1L, SYNGR1, SYNRG, SYPL2, SYT1, SYT7, TAB1, TANC2, TANK, TAPT1, TBC1D9B, TBCE, TBL1XR1, TBR1, TCERG1L, TCF20, TCF25, TCF4, TCF7L2, TEAD1, TEF, TENM2, TENM4, TET2, TEX44, TFAP2B, TFB1M, TGFBRAP1, TGM5, THSD7A, THSD7B, TINAGL1, TKT, TLE4, TLK1, TLK2, TLR9, TMBIM6, TMCC3, TMED5, TMEM120B, TMEM127, TMEM160, TMEM163, TMEM170B, TMEM177, TMEM192, TMEM200C, TMEM245, TMEM267, TMOD2, TMTC4, TNIP2, TNKS, TNR, TNRC6A, TNRC6C, TNXB, TOP1, TRAF3, TRAF5, TRAIP, TRIB3, TRIM23, TRIM26, TRIM31, TRIM37, TRIOBP, TRMT61A, TRPS1, TSGA10, TSHZ3, TSKU, TSLIG3B, TSNARE1, TSPAN13, TTBK1, TTC27, TTC29, TTC39A, TTLL11, TTLL7, TUBA1C, TUBB, TUBGCP3, TUSC3, TUT4, UBE2E1, UBN1, UBR5, UBXN2A, UIMC1, UNC5D, UNC79, UQCRC1, URI1, USH2A, USP3, USP4, USP40, USP50, UTRN, VAC14, VGLL3, VPS37D, VPS45, VPS54, VRK2, VSNL1, VSX2, VWA5A, VWA5B2, VWA8, VWC2L, WASHC4, WBP2NL, WDPCP, WDR64, WFDC9, WNK2, WNT3, WRAP53, WRN, WWOX, WWP2, XPO4, XPO6, XRCC6, ZAP70, ZBTB38, ZBTB45, ZC3H7A, ZCCHC14, ZDHHC18, ZEB1, ZFP57, ZFPM2, ZFTRAF1, ZFYVE1, ZFYVE9, ZMAT2, ZMIZ2, ZNF165, ZNF184, ZNF19, ZNF276, ZNF277, ZNF318, ZNF322, ZNF335, ZNF354B, ZNF365, ZNF396, ZNF397, ZNF423, ZNF462, ZNF536, ZNF609, ZNF638, ZNF648, ZNF668, ZNF709, ZNF800, ZNF804A, ZNFX1, ZSCAN16, ZSCAN30, ZSCAN9, ZSWIM6, ZZEF1

Column: NIHMS1532636-supplement-Table_S7.xlsx-MP_GWAS_SNPs-Unnamed_11
Caption: Supplementary Fig. 5a. In total, 16,471 non-neighboring gene targets are identified across all diseases (**Supplementary Table 7**)
Genes (439): ABCC10, ACKR1, ACP7, ADAR, ADCY2, ADGRB1, ADGRB2, AFF3, AHCYL1, AKT3, AKTIP, AMIGO1, ANAPC4, ANGEL2, AP1G1, AP3B2, APBB2, APOE, ARAP1, ARB2A, ARFGEF2, ARHGAP15, ARID1B, ARIH2, ASIC2, ATF7IP, ATP1B2, ATP2A1, ATXN2L, ATXN7L2, AZGP1, BACE2, BAIAP2, BANK1, BBX, BCL11B, BIRC6, BMP2K, BMPR2, BRD3, BRD8, BRSK2, BTN1A1, BTN2A1, BTN2A2, BTN3A1, BTN3A2, C12orf76, CABCOCO1, CABP1, CACNA1H, CACNA1I, CACNA2D3, CACNB1, CADM2, CADM3, CADPS, CALN1, CAMK1D, CAMKV, CCDC134, CCDC14, CCDC47, CCSER1, CCT7, CDK2AP1, CELF4, CEP192, CEP57, CFAP251, CHD2, CHL1, CHRNB1, CHST10, CILP2, CKB, CLCN2, CNNM3, CNTN2, CNTN4, COL16A1, COL1A2, COQ8A, CORO1C, CORO7, CPN1, CPNE1, CPNE7, CREB3L1, CRHR1, CRTC1, CSE1L, CSMD2, CTBP2, CUL3, CYSTM1, DAB1, DBN1, DBNDD1, DCC, DCLK1, DDN, DDX27, DENND4A, DEPDC5, DGCR8, DHRS7, DIS3L, DLG2, DLL4, DNAH11, DNAJA4, DPP4, DPYSL4, DRD2, DUSP6, DYSF, DZIP1L, EFNA5, EGR3, EIF4B, ELSPBP1, EPHA10, ERBB3, ESYT3, ETFBKMT, ETV1, EXD2, EXD3, EXOC4, FAM167A, FAM43B, FARP1, FBXL20, FBXL5, FBXO41, FCHO1, FHIP1A, FLOT2, FNBP4, FNIP2, FOXO6, GABRB1, GAD1, GADD45G, GALNT13, GATB, GBX2, GJC1, GLCCI1, GNAT1, GNB5, GP1BA, GPR26, GPX1, GRID1, GRK6, GRM8, GSTO1, H4C12, HBEGF, HCRTR1, HFE, HHLA2, HMGN4, HSDL1, HSPA9, HTR1B, HTT, IER5L, IFT81, IGF2BP1, IGF2BP2, IGSF21, IGSF9B, IKZF4, IL27, INAVA, INPP5D, INTS2, IP6K1, IP6K2, IPO13, IRF2BP2, ITGB7, IVD, JMJD1C, KCNC4, KCNH3, KCNIP2, KCNJ3, KCNT1, KDM4B, KLC1, KLF9, KLHDC8B, KMT2D, KMT5A, KPNA1, KPNA2, L3MBTL3, LDB1, LHX5, LMF1, LMO3, LMX1A, LONRF2, LRP5, LRRN2, LY6H, MACROD1, MAD1L1, MAP4, MAP9, MAPKAP1, MAPRE3, MAPT, MAST3, MCM9, MDFIC, MDGA1, MED15, MEF2C, METTL13, MFAP3L, MGAT3, MICB, MNT, MRM1, MRTFA, MTCH2, MTF2, MTMR4, MTRFR, MUL1, MXD3, MYBPHL, MYO18A, MYO18B, MYO19, MYO6, NANOS3, NAV2, NCAM1, NCAPG, NDUFAF2, NEGR1, NFIC, NGEF, NICN1, NIPSNAP1, NOL4L, NPEPPS, NPLOC4, NPM3, NR1D2, NRXN2, NSD1, NUDT9, NUP160, OGA, OLFM1, OR12D3, OR2J2, OR5B17, OSBP2, OTX2, PAK5, PALM, PAM, PAPOLG, PAX5, PBRM1, PCGF3, PCIF1, PCK2, PCYOX1, PDE1C, PDIA3, PDIA6, PDK2, PEF1, PFDN1, PFKFB2, PFKM, PHACTR3, PISD, PITX3, PLEKHO1, PLXNB2, POM121L2, POP5, POR, POU3F2, PPA2, PPIA, PPM1M, PPP2R2B, PPP2R2D, PPP3R1, PRDM14, PRKAG1, PRKAR2A, PRKCB, PRMT5, PRR7, PSMA5, PSMD2, PTCH1, PTK2, PTPN1, PTPRF, PTPRO, RAB21, RAI1, RAPGEF4, RAPGEFL1, RASD2, RBL2, RBM23, RBM27, RBM5, RBM6, RBMS1, RELN, REV1, REXO1, RHEBL1, RMC1, RNF216, RNF39, RPS19BP1, RPS26, RRAS, RUNX1T1, SALL1, SALL3, SATB2, SCAMP1, SCLY, SCMH1, SCN1A, SDCCAG8, SEH1L, SEMA3F, SGF29, SH2B1, SHISA4, SIK2, SIPA1L3, SKIC8, SLC22A23, SLC33A1, SLC4A10, SLFNL1, SMDT1, SND1, SNX8, SP4, SPATS2L, SPPL2A, SREBF2, SRPK2, ST3GAL3, ST6GAL2, STAB1, STARD10, STAU1, STH, STK32B, STK38L, STMND1, STUM, SULT1A1, SUPT16H, SUPT4H1, SYNDIG1L, SYPL2, SYT1, SYT7, TAB1, TANC2, TBCE, TBL1XR1, TBR1, TCERG1L, TCF25, TCF4, TFAP2B, TGFBRAP1, THSD7B, TINAGL1, TKT, TMBIM6, TMED5, TMEM120B, TMEM127, TMEM160, TMEM200C, TMEM63C, TNRC6C, TRAIP, TRIM31, TRIM37, TRIOBP, TSNARE1, TSPAN13, TTC29, TTLL7, TUBB, UBE2E1, UBN1, UBR5, UBXN2A, UIMC1, USP4, USP40, VAC14, VPS37D, VPS54, VRK2, VWA5A, VWA5B2, WASHC4, WBP2NL, WDR19, XRCC6, ZAP70, ZC3H7A, ZFP57, ZMIZ2, ZNF19, ZNF335, ZNF638, ZNF648, ZNF668, ZNF709, ZNF800, ZSCAN16

Column: NIHMS1532636-supplement-Table_S7.xlsx-MP_all_SNPs-Unnamed_9
Caption: Supplementary Fig. 5a. In total, 16,471 non-neighboring gene targets are identified across all diseases (**Supplementary Table 7**)
Genes (1815): ABCC10, ABCF3, ABITRAM, ABT1, ACACA, ACBD6, ACER2, ACKR1, ACO2, ACP7, ACSL5, ACSL6, ACSS2, ACTB, ADAM12, ADAMTS9, ADAR, ADARB1, ADCY2, ADCY5, ADD3, ADGRB1, ADGRB2, ADGRL3, AFF1, AFF3, AFG1L, AGAP1, AGAP2, AGBL2, AGO2, AGR3, AGTPBP1, AHCYL1, AJUBA, AK8, AKAP6, AKIRIN2, AKR1A1, AKT3, AKTIP, ALCAM, ALDH6A1, ALG3, ALMS1, ALOXE3, AMIGO1, AMIGO3, AMT, ANAPC4, ANAPC7, ANGEL2, ANKRD23, ANKRD33, ANKS1B, ANXA9, AP1G1, AP2A1, AP2B1, AP2M1, AP3B2, APBA1, APBB2, APCS, APEH, API5, APOE, APOF, APPL2, ARAP1, ARAP3, ARB2A, ARF5, ARFGEF2, ARHGAP15, ARHGAP39, ARHGEF11, ARHGEF15, ARID1A, ARID1B, ARID2, ARID4A, ARIH2, ARL11, ARL6IP4, ARMC8, ARMH3, ARMH4, ARPP21, ARRDC3, ARSA, ARTN, ARVCF, ASB4, ASB8, ASF1A, ASIC2, ASTN1, ASXL3, ATAD2B, ATAT1, ATF4, ATF7IP, ATG10, ATP13A4, ATP1B2, ATP23, ATP2A1, ATP2A2, ATP6V0B, ATP6V0D2, ATP6V1C2, ATP6V1G2, ATXN1L, ATXN2, ATXN2L, ATXN7L2, AUTS2, AVIL, AVL9, AZGP1, B3GALNT2, B3GLCT, B4GALT1, B4GALT2, B4GALT3, B4GALT7, BACE2, BAHD1, BAIAP2, BANK1, BARHL2, BBOF1, BBX, BCHE, BCL11A, BCL11B, BDNF, BIRC6, BLID, BLOC1S2, BLTP1, BMP2K, BMPR2, BNC1, BNIP3, BNIP3L, BRD3, BRD8, BRINP1, BRINP3, BRIP1, BRSK2, BRWD1, BSN, BTBD7, BTN1A1, BTN2A1, BTN2A2, BTN3A1, BTN3A2, BTN3A3, C11orf87, C12orf43, C12orf76, C14orf39, C1QTNF4, C1orf116, C1orf122, C2, C3orf62, C3orf70, C4orf33, C5orf34, C6orf136, C9orf153, CABCOCO1, CABP1, CABP5, CABP7, CACNA1C, CACNA1D, CACNA1E, CACNA1H, CACNA1I, CACNA2D2, CACNA2D3, CACNA2D4, CACNB1, CACNG7, CACNG8, CADM2, CADM3, CADPS, CADPS2, CALN1, CALU, CAMK1D, CAMK2N1, CAMK2N2, CAMK4, CAMKV, CAMTA1, CARMIL1, CBX5, CC2D1B, CCDC12, CCDC134, CCDC136, CCDC14, CCDC148, CCDC163, CCDC18, CCDC24, CCDC32, CCDC47, CCDC66, CCDC71, CCKBR, CCL28, CCNE1, CCSER1, CCT7, CD180, CD19, CD248, CD302, CD40, CD47, CDC14B, CDC23, CDC42, CDC42SE2, CDCA7, CDH13, CDH2, CDH22, CDH4, CDH6, CDH7, CDH8, CDH9, CDHR4, CDK12, CDK2AP1, CDK4, CDK8, CDKN2C, CELF2, CELF4, CELSR3, CENPE, CENPO, CENPT, CENPV, CENPW, CEP170, CEP192, CEP57, CFAP157, CFAP221, CFAP251, CHADL, CHCHD3, CHD2, CHD8, CHL1, CHMP2A, CHORDC1, CHRNB1, CHST10, CHST8, CHUK, CIAO1, CILP2, CIMIP7, CKAP2L, CKB, CKM, CLCN2, CLINT1, CLIP4, CLN3, CLP1, CLPB, CLSTN2, CNBD2, CNGA4, CNIH2, CNOT4, CNTN2, CNTN4, CNTN5, CNTNAP2, CNTNAP5, COA8, COG5, COL11A1, COL16A1, COL1A2, COL5A1, COLEC10, COPZ2, COQ5, COQ8A, CORO1C, CORO7, COX5A, COX6A1, COX7B2, CPD, CPEB1, CPN1, CPNE1, CPNE3, CPNE4, CRACDL, CREB1, CREB3L1, CREB3L4, CRHR1, CRIM1, CRIP3, CRTAC1, CRTC1, CRTC2, CRYBA1, CSAD, CSDC2, CSE1L, CSGALNACT1, CSH2, CSMD1, CSMD2, CSNK1E, CSRNP3, CTBP2, CTC1, CTDSPL, CTF1, CTNNA1, CTNNA3, CTNNAL1, CTNNB1, CTNND1, CTPS1, CTRL, CTSO, CUEDC2, CUL3, CUX1, CWC22, CWC27, CWF19L1, CYB561D1, CYP27B1, CYP2D6, CYRIA, CYRIB, CYSTM1, DAB1, DAG1, DALRD3, DAND5, DAPK3, DBN1, DBNDD1, DCAF1, DCAF16, DCAF5, DCC, DCLK1, DCP1A, DDN, DDOST, DDX17, DDX18, DDX27, DDX42, DEDD, DEFB130A, DEFB134, DEFB135, DENND1A, DENND4A, DENND4B, DENND5B, DEPDC1, DEPDC1B, DEPDC5, DERA, DGCR8, DGKB, DGKD, DHODH, DHRS11, DHRS7, DHX30, DIAPH1, DIAPH3, DIO3, DIPK2A, DIS3L, DISP2, DLG1, DLG2, DLL4, DMAP1, DMC1, DMRTA2, DMXL2, DNAH1, DNAH11, DNAH5, DNAJA4, DNAJB12, DNAJB8, DNAJC19, DNAL4, DND1, DNM3, DNPH1, DOCK2, DOCK3, DOT1L, DPEP1, DPEP3, DPH2, DPH6, DPP10, DPP4, DPP8, DPY19L3, DPYD, DPYSL4, DR1, DRC4, DRD2, DTNA, DUS2, DUSP14, DUSP6, DXO, DYNLL1, DYSF, DYTN, DZIP1L, DZIP3, ECE1, ECE2, EDC4, EDEM3, EEA1, EEF1AKMT1, EEF1AKMT2, EEF1AKMT3, EFCAB13, EFCAB6, EFEMP1, EFHD1, EFNA5, EGFLAM, EGR3, EHBP1, EIF4B, EIF4E, EIF4E2, EIF5A, EIF5B, ELAPOR2, ELAVL2, ELFN1, ELOVL3, ELOVL7, ELP1, ELSPBP1, EML6, ENO4, EP300, EPHA10, EPHA3, EPHA5, EPHA7, EPN2, EPPIN, EPRS1, ERBB2, ERBB3, ERBB4, ERCC8, ERI3, ERLIN1, ESPNL, ESRP2, ESRRG, ESYT3, ETF1, ETFBKMT, ETV1, EXD2, EXD3, EXOC4, EXT1, EYS, FAF1, FAM111B, FAM117B, FAM120A, FAM120AOS, FAM131A, FAM153A, FAM162A, FAM167A, FAM180A, FAM180B, FAM184A, FAM184B, FAM186B, FAM193A, FAM219B, FAM222A, FAM43B, FAM53B, FAM76B, FANCA, FANCL, FAP, FARP1, FASTKD2, FAT3, FBRSL1, FBXL16, FBXL17, FBXL18, FBXL19, FBXL20, FBXL5, FBXO41, FBXW12, FCHO1, FGF12, FGF18, FGF8, FGFR4, FHIP1A, FHIP1B, FIGN, FLNC, FLOT1, FLOT2, FLRT1, FMNL3, FNBP4, FNIP1, FNIP2, FOXG1, FOXH1, FOXN3, FOXO3, FOXO6, FOXP1, FOXP2, FOXP4, FPGT, FSCN3, FTSJ3, FUZ, FXR1, FZD6, G2E3, GABBR1, GABRA4, GABRB1, GABRB2, GABRB3, GABRG3, GAD1, GADD45G, GALNT10, GALNT13, GALNT16, GANAB, GAP43, GATAD2A, GATAD2B, GATB, GATC, GBF1, GBX2, GCC1, GCH1, GDA, GGNBP2, GGT7, GIGYF2, GIN1, GIPC2, GJA10, GJC1, GKAP1, GLCCI1, GLI3, GLIS3, GLT8D1, GLYCTK, GMPPB, GMPR, GMPS, GNAI2, GNAT1, GNB5, GNPDA2, GOLGA3, GOLIM4, GON4L, GOSR1, GP1BA, GPATCH3, GPC5, GPD2, GPIHBP1, GPM6A, GPN2, GPR137B, GPR158, GPR19, GPR22, GPR26, GPR52, GPT, GPX1, GRID1, GRID2, GRIK2, GRIK3, GRIK4, GRIN2A, GRIN2B, GRIN2D, GRIN3A, GRK6, GRM3, GRM8, GSDMB, GSDME, GSG1L, GSS, GSTO1, GTF2I, GUF1, H1-0, H1-1, H1-2, H1-4, H1-5, H1-6, H2AC1, H2AC11, H2AC14, H2AC15, H2AC16, H2AC4, H2AC6, H2AC7, H2AZ2, H2BC1, H2BC12, H2BC13, H2BC14, H2BC15, H2BC3, H2BC5, H3C11, H3C12, H3C2, H3C3, H3C4, H3C8, H4C1, H4C11, H4C12, H4C13, H4C2, H4C3, H4C4, H4C8, HABP4, HACD3, HARS1, HARS2, HAT1, HAUS4, HBEGF, HBP1, HCRTR1, HDGFL2, HDGFL3, HES7, HFE, HHAT, HHLA2, HIGD1B, HIP1, HK3, HLA-A, HLA-B, HLA-E, HLA-F, HLA-G, HMGCS1, HMGN4, HNRNPA1, HNRNPD, HPS6, HS2ST1, HS3ST5, HS6ST3, HSD17B11, HSD17B13, HSD3B7, HSDL1, HSF5, HSPA13, HSPA9, HSPH1, HTR1A, HTR1B, HTR3B, HTT, HUNK, HYI, HYPK, IER2, IER3, IER5L, IFIT5, IFNL3, IFT81, IGDCC4, IGF2BP1, IGF2BP2, IGIP, IGSF11, IGSF21, IGSF23, IGSF9B, IHO1, IK, IKZF3, IKZF4, IL17D, IL1A, IL27, IL34, IMPDH2, IMPG1, INAVA, INKA2, INO80, INPP5D, INTS14, INTS2, IP6K1, IP6K2, IPO13, IPO9, IRAK1BP1, IRF2BP2, ISCA1, IST1, ITGA1, ITGA9, ITGB7, ITIH1, ITIH4, ITPRIPL1, IVD, JADE1, JCAD, JMJD1C, JMJD6, JTB, KALRN, KANSL1, KAT2B, KBTBD2, KCNB1, KCNC2, KCNC4, KCNG3, KCNH3, KCNH5, KCNH7, KCNIP2, KCNIP4, KCNJ3, KCNJ4, KCNJ6, KCNN2, KCNRG, KCNS1, KCNT1, KDM4A, KDM4B, KDM4C, KHDRBS2, KIAA0408, KIAA0825, KIF16B, KIF1A, KIF20B, KIF27, KIFC2, KLC1, KLF12, KLF16, KLF17, KLF9, KLHDC8B, KLHL2, KLHL29, KLHL32, KMT2D, KMT2E, KMT5A, KNL1, KNSTRN, KNTC1, KPNA1, KPNA2, KPNB1, KTI12, L3MBTL3, LAMB2, LARGE1, LARS1, LAT, LBR, LCAT, LCORL, LDB1, LDB2, LHFPL2, LHX2, LHX4, LHX5, LIMD2, LIN52, LINGO1, LKAAEAR1, LMF1, LMO3, LMX1A, LNX2, LONRF2, LPXN, LRP1B, LRP5, LRPPRC, LRRC10B, LRRC14, LRRC24, LRRC37A, LRRC4, LRRC4C, LRRC53, LRRC55, LRRC7, LRRC71, LRRC8B, LRRC8C, LRRC9, LRRIQ3, LRRN2, LRTM2, LSAMP, LSM4, LSM5, LSM7, LTA, LUZP2, LY6H, LYG2, LYL1, LYPD5, LYZL1, MAB21L1, MACIR, MACROD1, MACROD2, MAD1L1, MADD, MAGI1, MAML3, MAN1A2, MAN2A1, MANBA, MANEAL, MAP1A, MAP1S, MAP2K1, MAP3K20, MAP4, MAP9, MAPKAP1, MAPRE3, MAPT, MARCKS, MARK3, MARS2, MAS1L, MAST1, MAST3, MAST4, MBNL2, MBTPS1, MCM9, MCRS1, MCTP1, MCUR1, MDFIC, MDGA1, MDGA2, MDH1B, MED13, MED15, MED19, MED27, MED30, MEF2C, MEI4, MEIS2, METAP1D, METTL1, METTL13, METTL23, MEX3C, MFAP1, MFAP3, MFAP3L, MFHAS1, MFSD11, MGAT3, MGAT4C, MICB, MISO1, MITF, MIX23, MKNK2, MMACHC, MMP17, MNT, MOG, MON1A, MORC2, MPHOSPH10, MPHOSPH9, MPI, MRC2, MRM1, MRNIP, MRPL30, MRTFA, MSANTD1, MSH5, MSI2, MSRA, MST1, MST1R, MTA3, MTCH2, MTF2, MTMR2, MTMR3, MTMR4, MTRFR, MUC21, MUL1, MUSTN1, MXD3, MYBPC3, MYBPHL, MYH15, MYLK, MYO16, MYO18A, MYO18B, MYO19, MYO3B, MYO6, MYT1, MZF1, NAGA, NALF1, NANOS3, NAT8, NAV2, NBAS, NBEA, NBEAL2, NCAM1, NCAM2, NCAPG, NCAPH, NCKIPSD, NCOA1, NCOA2, NCOA5, NCOA6, NCOR1, NCR3, NDST3, NDST4, NDUFA13, NDUFA2, NDUFA6, NDUFAF2, NDUFS3, NEBL, NECTIN1, NEDD4L, NEFM, NEGR1, NEK4, NET1, NEUROD2, NF2, NFATC2IP, NFIA, NFIB, NFIC, NFIX, NFKB2, NFS1, NGEF, NICN1, NIPSNAP1, NISCH, NIT1, NKAPL, NKIRAS1, NKX2-1, NKX2-8, NLN, NME5, NME9, NMNAT2, NMS, NMUR2, NOL4, NOL4L, NOLC1, NOTO, NOVA1, NPAS3, NPC1, NPEPPS, NPIPB6, NPIPB7, NPIPB8, NPLOC4, NPM1, NPM3, NPY1R, NR1D2, NR1H3, NR2F1, NR4A2, NRBF2, NREP, NRN1L, NRXN1, NRXN2, NRXN3, NSD1, NSF, NT5DC2, NTM, NTNG2, NTRK2, NTRK3, NUDT1, NUDT17, NUDT9, NUP160, NUP210, NUP210L, NUPR1, NUTF2, NYAP2, OAZ2, OGA, OLFM1, OLFM4, OPA1, OPCML, OPN1SW, OR10C1, OR10J1, OR10W1, OR12D2, OR12D3, OR14J1, OR2B2, OR2B3, OR2B6, OR2H1, OR2J1, OR2J2, OR2J3, OR5B17, OR5B21, OR5B3, OR9I1, ORC1, ORC3, OSBP2, OSBPL3, OTOL1, OTUD7B, OTX1, OTX2, OVOL1, P2RY1, P4HTM, PABPC1, PACRG, PAIP1, PAIP2B, PAK5, PALM, PAM, PANK1, PAPLN, PAPOLG, PARD3, PARN, PAX3, PAX4, PAX5, PBRM1, PBX1, PBX4, PCBP3, PCCA, PCDH1, PCDH17, PCDH7, PCDHA1, PCGF3, PCIF1, PCK2, PCYOX1, PDCL3, PDE1A, PDE1C, PDE4B, PDE4D, PDIA3, PDIA6, PDK2, PDLIM7, PDS5A, PEAR1, PEF1, PELI1, PELI2, PFAS, PFDN1, PFKFB2, PFKFB4, PFKM, PGBD1, PGPEP1, PHACTR1, PHACTR3, PHF2, PHF20, PHF20L1, PHF21A, PHF5A, PHGR1, PHIP, PI4K2B, PIGL, PIGV, PIGW, PIK3C2G, PIK3R1, PIK3R2, PINX1, PISD, PITPNM2, PITX3, PKP4, PLA2G15, PLAC8L1, PLCL1, PLCL2, PLEKHG7, PLEKHM1, PLEKHM3, PLEKHO1, PLEKHS1, PLK2, PLTP, PLXDC2, PLXNA4, PLXNB1, PLXNB2, PMM1, PNO1, PNPT1, POLR1D, POLR1H, POLR2A, POLR3B, POLR3C, POLR3H, POM121C, POM121L2, POP5, POR, POU3F2, POU4F3, POU5F2, POU6F2, PPA2, PPFIA2, PPIA, PPID, PPIP5K1, PPIP5K2, PPL, PPM1E, PPM1M, PPOX, PPP1R10, PPP1R16A, PPP1R3C, PPP2R1B, PPP2R2A, PPP2R2B, PPP2R2D, PPP3R1, PPP3R2, PPP4R1, PPP6R3, PRADC1, PRDM14, PRDX1, PREX1, PRKAG1, PRKAG2, PRKAR2A, PRKAR2B, PRKCA, PRKCB, PRKD1, PRKG1, PRKG2, PRMT5, PRPF40B, PRR12, PRR14L, PRR7, PRRC2C, PRSS16, PRSS53, PSD, PSEN1, PSKH1, PSMA5, PSMB10, PSMC3, PSMC5, PSMD14, PSMD2, PSMG1, PTCH1, PTGER3, PTK2, PTPMT1, PTPN1, PTPRD, PTPRF, PTPRK, PTPRO, PTPRT, PTRH1, PURA, PURB, PURG, PUS10, QKI, QRICH1, RAB11A, RAB11FIP5, RAB21, RAB24, RAB3B, RAB5B, RABEP2, RABGAP1, RABGAP1L, RAD51, RAD51C, RAI1, RALB, RALGPS1, RALYL, RANBP1, RANBP17, RAP1A, RAPGEF4, RAPGEF6, RAPGEFL1, RARS2, RASD2, RASGEF1B, RASSF1, RBBP5, RBFOX1, RBFOX2, RBL2, RBM23, RBM25, RBM27, RBM39, RBM5, RBM6, RBMS1, RC3H1, RCBTB1, RCOR3, RD3, RECQL4, REEP3, RELN, RERE, RERG, RERGL, REV1, RFC1, RFTN2, RGS12, RGS17, RGS6, RGS7BP, RHEBL1, RHOA, RILPL2, RIMS2, RIN1, RIPOR3, RIT2, RMC1, RMDN1, RMDN3, RNASEH2A, RNF10, RNF115, RNF123, RNF182, RNF216, RNF39, RNF4, RNF43, ROBO1, ROBO2, ROMO1, ROPN1, RORA, RP9, RPL15, RPL4, RPP21, RPS19BP1, RPS23, RPS26, RPS6KC1, RPUSD2, RRAGC, RRAS, RREB1, RRM2B, RSRC2, RTBDN, RTL6, RTN1, RTN4, RUNX1T1, RXRA, RXRG, SALL1, SALL3, SAMD12, SAMD9, SANBR, SATB2, SAXO2, SBK1, SBNO1, SCAF11, SCAMP1, SCAMP2, SCAND1, SCG3, SCGN, SCLT1, SCLY, SCMH1, SCML4, SCN1A, SCN2A, SCN5A, SDCCAG8, SDK1, SEH1L, SELENOH, SELPLG, SEMA3F, SEMA6D, SEPTIN4, SERF2, SETD1A, SETD2, SFI1, SFMBT1, SFN, SGCZ, SGF29, SGTB, SH2B1, SH2B3, SH3D19, SH3GL1, SHANK3, SHISA4, SHISA9, SHISAL2B, SHKBP1, SHTN1, SIK2, SIPA1L3, SIX3, SIX6, SKAP1, SKIC8, SLC12A4, SLC12A5, SLC13A4, SLC14A2, SLC16A12, SLC17A1, SLC17A3, SLC17A4, SLC22A23, SLC22A7, SLC24A1, SLC25A17, SLC25A20, SLC25A35, SLC26A6, SLC27A3, SLC33A1, SLC35F4, SLC39A1, SLC39A12, SLC39A13, SLC39A8, SLC43A1, SLC4A10, SLC7A13, SLC7A6, SLFNL1, SLITRK1, SMARCA2, SMARCD2, SMCHD1, SMCO4, SMG7, SMIM15, SMTN, SMYD5, SND1, SNRNP200, SNX29, SNX7, SNX8, SOAT2, SORBS2, SORCS3, SORT1, SP4, SP5, SPACA9, SPAG16, SPAG4, SPATS2L, SPCS1, SPECC1, SPHKAP, SPI1, SPIRE2, SPMIP2, SPMIP3, SPNS1, SPOCK1, SPPL2A, SPPL2C, SPPL3, SPRED2, SREBF1, SREBF2, SRGAP1, SRGAP3, SRPK2, SRSF9, SSBP2, SSR1, ST3GAL3, ST6GAL2, ST8SIA4, STAB1, STAG1, STARD10, STAU1, STH, STIMATE, STIMATE-MUSTN1, STK24, STK31, STK32B, STK38L, STK4, STMND1, STOX2, STRADA, STRIP1, STUB1, STUM, STX1B, STX4, STXBP1, SULT1A1, SUMF1, SUOX, SUPT16H, SUPT4H1, SYNDIG1L, SYNGR1, SYNRG, SYPL2, SYT1, SYT7, SYTL2, TAB1, TADA2A, TANC2, TANK, TAPT1, TBC1D9B, TBCE, TBKBP1, TBL1XR1, TBR1, TCERG1L, TCF20, TCF25, TCF4, TCF7L2, TCP11L2, TEAD1, TEF, TENM2, TENM4, TESK2, TET2, TEX14, TEX44, TFAP2B, TFB1M, TFDP2, TGFBRAP1, TGM5, THOC5, THSD7A, THSD7B, TINAGL1, TIPIN, TKT, TLE4, TLK1, TLK2, TLR9, TMBIM6, TMCC3, TMCO6, TMED5, TMED9, TMEM120B, TMEM126A, TMEM127, TMEM151A, TMEM160, TMEM161B, TMEM163, TMEM17, TMEM170B, TMEM177, TMEM192, TMEM200C, TMEM214, TMEM245, TMEM267, TMEM81, TMEM89, TMIGD1, TMOD2, TMPRSS9, TMTC4, TMX2, TNIP2, TNKS, TNR, TNRC6A, TNRC6C, TNXB, TOB2, TOMM20L, TOP1, TOR2A, TP53BP1, TRAF3, TRAF5, TRAIP, TRIB3, TRIM15, TRIM23, TRIM26, TRIM28, TRIM31, TRIM37, TRIM38, TRIM40, TRIOBP, TRMT2A, TRMT61A, TRPM7, TRPS1, TSFM, TSGA10, TSHZ3, TSKU, TSLIG2, TSLIG3B, TSNARE1, TSPAN13, TSSK6, TTBK1, TTC16, TTC21B, TTC27, TTC29, TTC39A, TTLL11, TTLL7, TUBA1C, TUBB, TUBGCP3, TUFM, TUSC2, TUSC3, TUT4, TUT7, TWF2, TXNDC12, TXNDC9, UBA7, UBD, UBE2E1, UBE2M, UBN1, UBR5, UBXN2A, UFC1, UIMC1, UNC5D, UNC79, UQCC5, UQCRC1, URI1, USH2A, USP19, USP21, USP28, USP3, USP4, USP40, USP50, USP8, UTRN, VAC14, VAMP4, VASH2, VAX1, VGLL3, VKORC1, VPS37D, VPS45, VPS54, VRK2, VSNL1, VSX2, VWA5A, VWA5B2, VWA7, VWA8, VWC2L, WAPL, WASHC4, WBP2NL, WDHD1, WDPCP, WDR19, WDR24, WDR55, WDR6, WDR64, WDR76, WDR82, WFDC10A, WFDC11, WFDC8, WFDC9, WNK2, WNT1, WNT3, WNT4, WRAP53, WRN, WWOX, WWP1, WWP2, XPNPEP1, XPO4, XPO6, XRCC6, YIPF7, YJEFN3, YOD1, ZAP70, ZBTB34, ZBTB38, ZBTB4, ZBTB45, ZC3H7A, ZCCHC14, ZCCHC8, ZDHHC18, ZDHHC5, ZDHHC8, ZEB1, ZFP57, ZFP64, ZFPM2, ZFTRAF1, ZFYVE1, ZFYVE9, ZKSCAN3, ZKSCAN4, ZKSCAN8, ZMAT2, ZMIZ2, ZNF165, ZNF184, ZNF19, ZNF24, ZNF276, ZNF277, ZNF318, ZNF322, ZNF335, ZNF346, ZNF354B, ZNF365, ZNF367, ZNF391, ZNF396, ZNF397, ZNF423, ZNF438, ZNF462, ZNF536, ZNF609, ZNF638, ZNF646, ZNF648, ZNF668, ZNF709, ZNF740, ZNF800, ZNF804A, ZNF821, ZNFX1, ZNHIT3, ZPBP2, ZSCAN16, ZSCAN30, ZSCAN31, ZSCAN9, ZSWIM6, ZWILCH, ZZEF1
